Paper: PMC8554488
Source: Rummagene, which extracts columns of genes from supplementary tables. Genes are given as human symbols even where the study used another organism, and not in the table's order.

Column: mmc8.csv--Protien_protein_complex
Caption: in iMNs and the phenotypic effect of knocking down the gene in the fly (**Table S15**)  Table S15. Proteomics fold changes (ALS/CTR) and false discovery rates (FDR) from the original and validation experiments for proteins in the fly network (Figure 5)
Genes (50): ANXA3, ASH2L, CALD1, CAV1, CBL, CDC42, CETN2, CRK, DBI, DCLK1, EGFR, EZR, FAU, FN1, GDI1, GRB2, HDAC2, HIP1, HNRNPR, ING5, JUP, LAMC1, MAPRE1, MICALL1, NIPBL, PABPC1, PAICS, PAK2, PARP1, PPP1CB, PRKACA, PRMT5, PTPA, PTPN11, PXN, RANBP2, RANGAP1, RELA, RHOA, SEH1L, SLC25A6, SRP14, STMN1, SUMO2, TLN1, TUBB, VCL, VDAC3, WAPL, WDR77

Column: mmc8.csv--Protein
Genes (269): ACTA1, ACTA2, ACTB, ACTBL2, ACTG2, ACTN1, ACTN2, ACTN4, ALYREF, ANXA3, AP2A1, AP2A2, ARRB1, ASH2L, BCAS2, CALD1, CAV1, CBL, CBX3, CBX5, CD2BP2, CDC42, CETN2, CLTA, CLTB, CLTC, COL11A1, COL5A1, CPSF1, CRK, CSNK1D, CSNK1E, CTNNA2, CTNNB1, DBI, DCLK1, DDX23, DDX5, DHX15, DHX9, EGFR, EIF4A3, EIF4G1, ELAVL1, EZR, FAU, FLNA, FLNB, FN1, FUS, GDI1, GRB2, HDAC2, HIP1, HMGB1, HMGB2, HNRNPA0, HNRNPA1, HNRNPA2B1, HNRNPA3, HNRNPC, HNRNPD, HNRNPF, HNRNPH1, HNRNPH2, HNRNPK, HNRNPL, HNRNPM, HNRNPR, HNRNPU, HNRNPUL1, HSP90AA1, HSPA2, HSPA8, ING5, ITGA1, ITGA11, ITGA5, ITGAV, ITGB1, ITGB5, ITGB8, JUP, LAMC1, LIMS1, MAGOH, MAGOHB, MAPK1, MAPK3, MAPK8, MAPRE1, MICALL1, MYH10, MYH11, MYH9, MYL4, MYL6, MYL9, NCBP1, NCBP2, NIPBL, NUDT21, NUP107, NUP133, NUP160, NUP37, NUP43, NUP85, NUP98, PABPC1, PAICS, PAK2, PARP1, PARVA, PCBP2, PDS5A, PDS5B, PLRG1, POLR2A, POLR2B, POLR2C, POLR2D, POLR2E, POLR2G, POLR2H, POLR2I, POLR2L, PPP1CB, PPP2CA, PPP2CB, PPP2R1A, PRKACA, PRMT5, PRPF6, PTBP1, PTPN11, PXN, RAB1A, RAB3A, RAB8A, RAD21, RANBP2, RANGAP1, RBM22, RBMX, RELA, RHOA, RNPS1, RPL10, RPL10A, RPL11, RPL12, RPL13, RPL13A, RPL14, RPL15, RPL17, RPL18, RPL18A, RPL19, RPL21, RPL22, RPL23, RPL23A, RPL24, RPL26, RPL27, RPL27A, RPL28, RPL29, RPL3, RPL30, RPL31, RPL32, RPL34, RPL35, RPL35A, RPL36, RPL37A, RPL38, RPL4, RPL5, RPL6, RPL7, RPL7A, RPL8, RPL9, RPLP0, RPLP1, RPLP2, RPS10, RPS11, RPS12, RPS13, RPS14, RPS15, RPS15A, RPS16, RPS17, RPS18, RPS19, RPS2, RPS20, RPS21, RPS23, RPS24, RPS25, RPS26, RPS27, RPS27A, RPS28, RPS29, RPS3, RPS3A, RPS4X, RPS4Y1, RPS5, RPS6, RPS7, RPS8, RPS9, RPSA, SART1, SEH1L, SERPINE1, SERPINH1, SF3B2, SF3B3, SLC25A6, SMAD4, SMC1A, SMC3, SNRNP40, SNRNP70, SNRPB2, SNRPC, SNRPF, SNW1, SORBS1, SRP14, SRRM1, SRRM2, SRRT, SRSF1, SRSF2, SRSF7, STAG1, STAG2, STMN1, SUMO2, TLN1, TPM1, TPM2, TPM3, TPM4, TUBB, U2AF2, UBE2I, USP39, VCL, VDAC3, WAPL, WBP11, WDR77, XAB2, YBX1, YWHAB, YWHAE, YWHAG

Column: mmc6.xlsx-Sheet1-Unnamed_0
Caption: algorithm, we assessed the network for enrichment of genes previously associated with ALS (see **Table S13**)  Table S13. List of ALS-associated genes from text mining sources and experimental sources
Genes (1195): A2M, AAK1, ABAT, ABCB1, ABCC8, ABCC9, ABCD1, ABCG2, ACE, ACHE, ACP6, ACSM3, ACTB, ACTN3, ADA, ADAM17, ADAMTS4, ADAR, ADARB2, ADGRL4, ADIPOQ, ADM, ADORA1, ADORA2A, ADORA2B, ADORA3, AEN, AFF1, AFG3L2, AGER, AGRN, AGTPBP1, AHSG, AIF1, AIFM1, AK7, AKT1, ALAD, ALB, ALDH1A2, ALDH5A1, ALDOC, ALG1, ALS2, ALYREF, AMBRA1, ANG, ANK2, ANKRD1, ANKRD2, ANKRD29, ANKS1B, ANPEP, ANXA11, ANXA6, AOPEP, AOX1, AP3M2, APAF1, APEX1, APLN, APLNR, APOA1, APOBEC2, APOE, APP, AQP4, AR, ARAF, ARAP2, ARF5, ARG1, ARHGAP4, ARHGEF2, ARHGEF28, ARID3A, ARPC3, ASB1, ASCL1, ATAD2B, ATCAY, ATF3, ATF4, ATF6, ATG5, ATM, ATN1, ATP4A, ATP4B, ATP8A2, ATXN1, ATXN2, ATXN3, AVP, B2M, B3GAT3, B4GALT6, B4GAT1, BAG1, BAG3, BAX, BCHE, BDNF, BECN1, BHLHE22, BICD2, BLVRB, BMP7, BNIP1, BOD1L1, BPTF, BSCL2, BSG, BTBD10, BTC, BTG3, C19orf12, C3, C4A, C4orf36, C9orf72, CA1, CA3, CACNA1H, CACNB4, CACNG2, CACYBP, CALB1, CALB2, CALCA, CALCB, CALCR, CALD1, CALR, CAMK1G, CAMK2N2, CAMKK2, CAMTA1, CAPN11, CAPN3, CAPRIN1, CARHSP1, CASP1, CASP3, CASP4, CASP6, CASP8, CASP9, CAST, CAT, CAV2, CBS, CBX1, CCDC192, CCK, CCL11, CCL2, CCL3, CCN2, CCNC, CCND2, CCNDBP1, CCNF, CCR2, CCR3, CCS, CCT7, CD14, CD2, CD34, CD4, CD40, CD40LG, CD44, CD55, CD59, CD68, CDC6, CDH11, CDK5, CDK9, CDKN1A, CEBPB, CEBPD, CENPE, CENPV, CFAP410, CFB, CFD, CFL1, CFP, CHAT, CHCHD10, CHCHD2, CHGA, CHGB, CHI3L1, CHI3L2, CHIT1, CHKB, CHMP2B, CHMP3, CHN1, CHP1, CHRNA4, CHRNB1, CHRNG, CHTOP, CIZ1, CLCC1, CLDN5, CLEC4C, CLIC1, CLIP1, CLN8, CLP1, CLU, CNOT2, CNOT3, CNP, CNR1, CNR2, CNTF, CNTFR, CNTN4, COBL, COL13A1, COL19A1, COL25A1, COL6A1, COL6A3, COMMD1, COPS2, COQ2, CP, CPN1, CPNE4, CPSF4, CPT1A, CR1, CRBN, CREB5, CREBBP, CRH, CRP, CRYM, CSF1, CSF1R, CSF2, CSF3, CSF3R, CSNK1G3, CST3, CSTB, CTF1, CTNNB1, CTSB, CTSD, CTSF, CTSS, CUL2, CUL4A, CX3CR1, CXADR, CXCL1, CXCL10, CXCL8, CXCR4, CYBA, CYBB, CYC1, CYCS, CYP19A1, CYP1A1, CYP1A2, CYP27A1, CYP2D6, DAG1, DAO, DAXX, DAZAP1, DBR1, DBX1, DCTN1, DDB1, DDHD1, DDX3X, DEF6, DENR, DERL1, DES, DHX9, DIAPH3, DISC1, DLL1, DLX1, DMD, DMRT3, DNAJA3, DNAJC9, DNASE1L3, DNM1, DNM2, DNMT1, DNMT3A, DOCK1, DOCK3, DOK7, DPEP1, DPP6, DPYS, DPYSL4, DRAXIN, DRD1, DRD2, DRD3, DRD4, DRD5, DST, DTNA, DUX4, DYNC1H1, DYRK2, DYSF, E2F1, EDN1, EEF1A2, EFEMP1, EFNA1, EFNB1, EFNB3, EGFR, EGLN3, EGR1, EGR2, EIF2S1, ELAVL1, ELAVL4, ELN, ELP3, EMD, EMP1, ENG, ENO2, EPHA3, EPHA4, EPHA7, EPHB2, EPO, ERBB3, ERBB4, ERCC8, ERLIN1, ESR1, ETS1, ETV4, EVX1, EWSR1, EXOC7, EXOSC10, EXOSC3, F11, FABP4, FAM168B, FASLG, FBXO32, FBXO45, FERD3L, FEV, FGF1, FGF2, FGFBP1, FGFR1, FGFR3, FGGY, FIG4, FKBP1A, FKBP4, FKTN, FLNC, FLOT1, FLT1, FLT3LG, FMO1, FMR1, FN1, FOLH1, FOXP3, FRG1, FSCN3, FST, FTO, FUS, FUT2, FXN, FZD1, FZD4, FZD5, G3BP1, GABRA1, GABRA2, GABRA3, GABRA4, GABRA5, GABRA6, GABRB1, GABRB2, GABRB3, GABRD, GABRE, GABRG1, GABRG2, GABRG3, GABRP, GABRQ, GAD1, GADD45A, GAN, GAP43, GAPDH, GART, GAS7, GBX1, GCLM, GDAP1, GDF11, GDF3, GDF6, GDNF, GDPD5, GEM, GFAP, GFRA1, GGN, GH1, GHR, GHRH, GIGYF2, GJA1, GJD2, GLE1, GLP1R, GLUL, GNAQ, GNE, GOSR2, GOT1, GPHN, GPI, GPNMB, GPX3, GRIA1, GRIA2, GRIA3, GRIA4, GRIK1, GRIN1, GRIN2A, GRIN2B, GRIN2C, GRIN2D, GRIN3A, GRIN3B, GRK5, GRM1, GRM5, GRN, GRPR, GSK3A, GSK3B, GSTO1, GSTP1, GUSB, GZMA, H2AX, H6PD, HACD3, HADHA, HBEGF, HCRT, HDAC1, HDAC4, HDAC6, HECW1, HEPACAM, HES1, HEXA, HFE, HGF, HIF1A, HIPK2, HK1, HLA-DRA, HLA-DRB5, HLA-F, HMBS, HMGB1, HMGCR, HMOX1, HNMT, HNRNPA1, HNRNPA2B1, HNRNPA3, HNRNPH1, HNRNPH2, HNRNPH3, HNRNPK, HNRNPU, HOXB6, HOXC5, HPCA, HPGD, HPGDS, HPS1, HRH2, HSF1, HSP90AB1, HSPA5, HSPA8, HSPB1, HSPB8, HTR1A, HTR1F, HTR2A, HTR2B, HTR2C, HTRA2, HTT, ICAM1, IDE, IDO1, IFIT1, IFNB1, IFNG, IFNK, IFRD1, IFT122, IFT74, IGF1, IGF1R, IGF2, IGF2BP1, IGF2R, IGFALS, IGFBP1, IGFBP2, IGFBP3, IGFBP4, IGFBP5, IK, IKBKG, IL10, IL10RA, IL13, IL15, IL17A, IL18, IL18BP, IL1A, IL1B, IL1R1, IL2, IL2RA, IL2RB, IL2RG, IL3, IL33, IL37, IL4, IL5, IL6, IL6R, IL7, IMPA1, IMPDH1, IMPDH2, INA, INPP5K, INS, INSR, IP6K2, IPO11, IPO9, IRAK4, IRF1, IRF3, ISCU, ISL1, ITGB2, ITIH4, ITPR2, ITPR3, JAK2, JAK3, JARID2, JUN, KCNA4, KCNG2, KCNIP1, KCNJ10, KCNJ11, KCNJ8, KCNN3, KCNQ1, KCNQ2, KCNQ3, KCNQ4, KCNQ5, KCNT1, KDM4A, KDR, KEAP1, KIAA0513, KIF5A, KIF5B, KIFAP3, KIR3DL2, KIRREL3, KIT, KITLG, KLHL20, KLK5, KNTC1, KPNA2, KPNA3, KRT1, KRT10, LAMA3, LARP1, LBR, LEP, LGALS1, LGALS3, LGALS9, LIF, LILRA2, LIMK1, LIPG, LMNA, LMO3, LMTK1, LOX, LRG1, LRP4, LRRC3, LRRK2, LSS, LTF, LXN, LY6E, MAD2L1BP, MAF, MAG, MAGEE1, MAOB, MAP1B, MAP2, MAP2K1, MAP2K5, MAP3K5, MAP6, MAPK12, MAPK3, MAPK9, MAPT, MARCKS, MATR3, MB, MBL2, MC2R, MC4R, MCIDAS, MDH1, MECP2, MEF2A, MEF2C, MEF2D, MEN1, MET, MFN2, MGLL, MGRN1, MIF, MMP14, MMP2, MMP9, MMRN1, MMUT, MNT, MOB3B, MOBP, MORN2, MPZ, MSC, MSTN, MT-ATP6, MT-ND2, MT-ND4, MT3, MTDH, MTHFR, MTHFSD, MTOR, MTR, MUC1, MUSK, MVP, MYBPH, MYH1, MYH2, MYH7, MYOD1, MYOG, MYOM2, NAIP, NBN, NCALD, NCAM1, NCBP1, NCBP2, NDC1, NDST1, NEFH, NEFL, NEFM, NEK1, NES, NEUROG1, NFE2L2, NFIL3, NFKBIA, NGF, NGFR, NGLY1, NHERF2, NINL, NIPA1, NLRP3, NMD3, NME9, NOB1, NONO, NOP56, NOS1, NOS2, NOS3, NPAT, NPEPPS, NPY, NR0B1, NR1H2, NR3C1, NRG1, NRP1, NRXN3, NT5C1A, NTF3, NTF4, NTM, NTRK1, NTRK2, NTRK3, NUCLEOLIN, NUDT6, NUP107, NUP153, NUP160, NUP205, NUP42, NUP50, NUP98, NXF1, OCLN, OMD, OPTN, OR52K1, OSBPL3, OXR1, P2RX4, P2RX7, P2RY12, P3H3, P4HB, PABPC1, PABPN1, PADI4, PAEP, PARK7, PARP1, PARP3, PASK, PAWR, PAX3, PAX7, PBDC1, PCBD1, PCBP4, PCNA, PCSK5, PDC, PDGFC, PDGFRA, PDGFRB, PDIA3, PDK4, PDPK1, PELO, PFKP, PFN1, PGA5, PGLS, PGM1, PGR, PHGDH, PHLDA1, PI3, PICK1, PINK1, PKN1, PLA1A, PLA2G4A, PLAT, PLAU, PLAUR, PLCD1, PLD3, PMAIP1, PNN, PNPT1, POLDIP3, POLH, PON1, PON2, PPARA, PPARG, PPARGC1A, PPIA, PPIF, PPP1R15A, PPP1R1B, PPP1R3B, PPP1R7, PPP1R8, PPP4C, PRAP1, PRDX3, PRDX5, PRDX6, PRH2, PRKCA, PRKN, PRKX, PRL, PRMT1, PRMT8, PRNP, PRPH, PRPH2, PRR32, PSAP, PSD3, PSEN1, PSMB4, PSMB8, PSMC1, PSPC1, PTAFR, PTBP1, PTEN, PTGES, PTGS1, PTGS2, PTH, PTPN4, PTPRC, PTPRF, PVR, PYCARD, RAB29, RAB5A, RACK1, RAD51, RAG2, RAN, RANGAP1, RARA, RARB, RARG, RBM45, RBM6, RBMS1, RBMS3, RBP4, RBX1, RCC1, RDH14, RET, RFK, RFX5, RGS18, RHAG, RHOA, RIGI, RIPK1, RIPK3, RMDN3, RNASE1, RNASE2, RNASE3, RNASE4, RNF145, RNF19A, RNF5, RNPC3, RNPEP, RPL10A, RPS17, RRM1, RRM2, RTL10, RTN4, RTN4R, S100A12, S100A6, S100B, S1PR1, S1PR2, S1PR3, S1PR4, S1PR5, SAFB, SARM1, SCARB1, SCD, SCFD1, SCN10A, SCN11A, SCN1A, SCN2A, SCN3A, SCN4A, SCN5A, SCN7A, SCN8A, SCN9A, SCNN1B, SCT, SDHB, SEC16B, SELE, SELL, SEMA3A, SEMA4G, SEMA6A, SEMG1, SERPINA1, SERPINB9, SERPINC1, SERPINF1, SETD2, SETX, SFPQ, SH2B3, SIAH1, SIGMAR1, SIL1, SIRPA, SIRT1, SIRT2, SIRT3, SIRT5, SKIL, SLC11A2, SLC12A5, SLC17A5, SLC17A6, SLC17A7, SLC18A1, SLC18A2, SLC18A3, SLC1A1, SLC1A2, SLC1A3, SLC25A20, SLC25A5, SLC2A4, SLC2A4RG, SLC30A3, SLC30A6, SLC33A1, SLC36A3, SLC39A11, SLC6A1, SLC6A8, SLC7A11, SLC8A3, SLC9A1, SLC9A9, SLCO6A1, SLITRK6, SMAD1, SMAD2, SMCR8, SMIM2, SMN1, SMN2, SNAP25, SNAP91, SNCA, SNCG, SNX14, SOAT1, SOAT2, SOCS5, SOD1, SOD2, SORL1, SORT1, SOX10, SOX5, SOX6, SPAG8, SPAST, SPG11, SPINK6, SPP1, SQLE, SQSTM1, SRCAP, SRCIN1, SREBF1, SRR, SRRT, SRSF1, SRSF2, SS18L1, SST, ST3GAL3, STAT3, STIM1, STIM2, STK11, STK36, STK39, STMN1, STRADB, STX17, STX1A, STX1B, STYK1, SULT4A1, SUMO1, SUPT6H, SUSD2, SYNM, SYP, SYT10, SYTL4, TACR1, TAF9, TAOK3, TARDBP, TBC1D1, TBK1, TBP, TBXT, TCEA3, TCF3, TDP2, TEAD1, TES, TF, TFAM, TFEB, TFG, TG, TGFB1, TGFB2, TGM2, TGM6, TIA1, TIAL1, TICAM1, TIMP1, TIMP2, TIMP3, TJP1, TLE3, TLE4, TLR2, TLR4, TMBIM1, TMED2, TMEM106B, TMEM97, TNF, TNFAIP2, TNFRSF10B, TNFRSF1A, TNFRSF1B, TNFRSF21, TNIP1, TNNC2, TNNI2, TNNT1, TNNT3, TNP2, TNPO1, TNPO3, TOLLIP, TP53, TP63, TPD52, TPPP, TPSG1, TRA2B, TRAK2, TREM2, TRH, TRHR, TRIM77, TRIT1, TRPM2, TRPM7, TRPV4, TSC1, TSNARE1, TSPAN5, TST, TTBK1, TTBK2, TTF2, TTN, TTR, TUBA4A, TUBD1, TXN, TXNDC9, UBC, UBQLN1, UBQLN2, UBQLN4, UBR2, UCHL1, UCP2, UCP3, UGCG, UNC13A, UPF1, USP36, USP5, UXT, VAMP1, VAPA, VAPB, VCAM1, VCP, VDAC1, VDR, VEGFA, VEGFB, VGF, VHL, VIL1, VIM, VIP, VIPR2, VPS4B, VRK1, VSNL1, VWF, WASHC5, WDFY3, WDR41, WT1, XBP1, XDH, XIAP, XPO1, XPO5, XPR1, XRCC1, XRN1, YWHAE, YWHAQ, ZBTB34, ZBTB9, ZFP36L2, ZGLP1, ZNF444, ZNF467, ZNF512B, ZNF649, ZNF746, ZNF765

Column: mmc7.xlsx-Table_for_Entire_Screen-Human_Gene_Name
Caption: RNAi lines were tested. Of those, about 20% enhanced and 15% suppressed C9 toxicity (**Table S14**)  Table S14. Summary table of RNAi lines used and full G4C2 fly screen results
Genes (208): ACSS2, ALDH9A1, ANAPC4, ANKMY2, ANP32A, ANXA2, AP1M1, ARIH2, ASH2L, ATM, ATP7A, BDH2, BECN1, BLM, BMP1, BUB1B, CA2, CACNA1A, CACYBP, CAT, CBX1, CBX3, CCN2, CCND3, CD63, CDC27, CDT1, CFL2, CNDP2, CNN1, CNN2, COL15A1, COL26A1, COMMD3-BMI1, CRK, CTBP1, DBI, DCX, DDX39B, DEK, DNM2, DYNLL1, E2F3, EPS8, ERCC3, ERG, ETS1, EZR, FANCL, FANCM, FHL2, FIBCD1, FKBP3, FLI1, FUBP1, FUS, FXR2, FZR1, GAB1, GABPA, GDI1, GGA1, GLUD1, GNB1, GORASP2, GRAP2, H1-5, HAP1, HCFC1, HMGB2, HNF4G, HNRNPA2B1, HNRNPK, HNRNPR, HNRNPUL1, HOXA5, HSPA2, HSPG2, HTRA2, IGF2R, INCENP, ING5, IRAK4, ITGA11, ITGAV, ITGB1, KCNN3, KDR, LAMA1, LAMB2, LAMC1, LATS1, LGALS3BP, LIG1, LLGL1, LMNA, LTBP1, MAD2L1, MAP1B, MAP1LC3B, MAP2, MAPRE1, MED10, MED18, MED19, MED29, MLH1, MLLT3, MPI, MTF1, MTOR, MYD88, MYH10, MYL4, MYL6, MYO1C, NANOG, NCOA1, NIPBL, NRG2, ORC2, OTX1, PAICS, PARK7, PARP1, PDGFRB, PEBP1, PEX19, PGLS, PLD3, PLOD2, PLXNB1, POSTN, PPARGC1A, PPIC, PPIF, PPP2CA, PPP3R1, PPT1, PRCP, PRDX6, PSIP1, PSMB2, PTGES3, PTPRZ1, RAD23B, RAF1, RDX, RGS2, RHOA, RHOXF2, RING1, RIPK2, RNF4, RPS10, RPS28, RTN3, RUFY1, SCAMP1, SEC61A1, SERPINE1, SERPINH1, SERPINI2, SETD1A, SGTA, SIAH2, SLC1A5, SLC25A4, SLC3A2, SLC7A5, SNAP23, SNRPC, SNRPF, SPAG9, SREBF1, SRF, SRP14, SRP9, STAM2, STAMBP, STAT5B, STMN1, SUB1, TAL2, TALDO1, TANC2, TBP, TEAD1, TFAP2A, TGFBI, TGM1, THBS1, TMED3, TMSB4X, TNC, TOMM20, TPM1, TPM2, TRIM2, TSC2, TSC22D3, TUBA4A, TUBB2A, TUBB4B, UPF2, USF1, XPA, XRCC1

Column: mmc7.xlsx-In_Network-Human_Gene_Name
Caption: RNAi lines were tested. Of those, about 20% enhanced and 15% suppressed C9 toxicity (**Table S14**)  Table S14. Summary table of RNAi lines used and full G4C2 fly screen results
Genes (197): ACSS2, ACTA2, ACTG1, ACTG2, ACTN1, ACTN2, ALDH1B1, ALDH1L2, ALDH9A1, ANKMY2, ANP32A, ANP32E, ANXA2, ANXA3, ARIH2, ASH2L, ATM, ATP7A, BDH2, BMP1, CACYBP, CAT, CBX1, CBX3, CBX5, CCN2, CD63, CFL1, CNDP2, CNN1, CNN2, COL11A1, COL4A1, COL5A1, CRK, CRKL, CRYAB, CTBP2, DBI, DCLK1, DCLK2, DCX, DDX39B, DEK, DYNLL1, DYNLL2, EWSR1, EZR, FBLN1, FBLN2, FBN1, FBN2, FHL2, FKBP3, FUBP1, FUS, GAB1, GABPA, GDI1, GDI2, GGA1, GLUD1, GNAI1, GNAI2, GNAI3, GNAO1, GNB1, GNB2, GNB4, GNG12, GNG2, GNG4, GRB2, H1-5, HDGF, HMGB1, HMGB2, HMGB3, HNRNPA1, HNRNPA2B1, HNRNPA3, HNRNPK, HNRNPR, HNRNPU, HNRNPUL1, HOXA5, HSPA2, HSPA8, HSPG2, HTRA1, IGF2R, ING5, ITGA11, ITGA5, ITGAV, ITGB1, ITGB4, ITGB5, KCNN3, LAMA1, LAMB1, LAMC1, LGALS3BP, LIG1, LLGL1, LMNA, LMNB1, LMNB2, LTBP1, MAP1B, MAP2, MAPRE1, MFAP4, MMP14, MPI, MSN, MYH11, MYH9, MYL4, MYO1C, NID1, NID2, NIPBL, PAICS, PARP1, PDGFRB, PEBP1, PEX19, PGLS, PLD3, PLOD1, PLOD2, PLXNB1, POSTN, POTEI, PPIA, PPIC, PPP2CA, PPP2CB, PPP3R1, PPT1, PRCP, PRDX1, PRDX2, PRDX3, PRDX6, PSIP1, PTGES3, PTPRZ1, RAD23B, RDX, RUFY1, RUFY3, SCAMP1, SERPINE1, SERPINE2, SERPINH1, SGTA, SGTB, SLC1A3, SLC1A4, SLC1A5, SLC25A6, SLC3A2, SLC7A5, SNRPC, SNRPF, SPAG9, SRP14, SRP9, STMN1, SUB1, SYNCRIP, TAF15, TAGLN, TAGLN3, TALDO1, TANC2, TGFBI, TGM2, THBS1, TMED3, TMSB10, TMSB4X, TNC, TOM1L2, TOMM20, TPM1, TPM2, TPM4, TRIM2, TSPAN6, TUBA4A, TUBB, TUBB2A, TUBB2B, TUBB4B

Column: mmc4.xlsx-Sheet1-Gene
Caption: and found 7,235 nonsynonymous variants that were enriched in either control or ALS cases (**Table S11**)  Table S11. Summary of pathogenic (P) and likely pathogenic (LP) variants called by Intervar117 that are less than 20% frequent within the population
Genes (16): APOE, BFSP1, BRPF3, CWF19L1, CX3CR1, DYSF, FMNL2, FMO3, G6PD, MFN2, MUTYH, NPR2, NQO1, RARG, TAB2, TYR

Column: mmc5.xlsx-iMN_lmfit_WGSoverlapDEGs_all_v2-Gene
Caption: expression of 56 genes and confounding the identification of C9ORF72 ALS-specific gene expression differences (**Table S12**)  Table S12. Genes used for linear regression analysis of gene variant and expression comparisons
Genes (139): ACP3, ACSS1, ACTG2, ADAM12, ADAMTS14, AHNAK2, AKNAD1, ALKBH8, ALPK2, ANKRD52, ATP10A, ATP6V0D2, ATP8B1, BANK1, BCAT1, BTBD17, CALD1, CCDC138, CDH3, CLCA2, CLEC4F, COL11A1, COL4A1, COL4A2, DLC1, DMKN, DNAH11, DNAH12, DNAH2, DRC1, DYNLRB2, ECE2, EDN1, EFCAB13, EFR3A, EGFLAM, ENTPD3, EOGT, FAT2, FBN1, FERRY3, FIBCD1, FMN1, FN1, FOXN4, FSIP2, GDF5, HAPLN3, HHIPL1, IDNK, IER5L, IGFBP7, IGSF10, INPP4B, IRAK2, ITGA11, ITGAV, ITGB3, KDR, KIF19, KIF26B, KIF27, LAMA2, LAMC2, LHX4, LMO7, LOXL1, LPCAT2, LRP2, MAN1A1, MARVELD3, MATN2, MATN3, MCHR1, MFGE8, MINDY1, MMEL1, MRTFA, MXRA5, MYH11, MYH9, MYLK, MYOF, NALCN, NASP, NCEH1, NCF2, NCOA7, NOS1, NOX4, ODAPH, P2RX3, PAMR1, PAQR6, PARP1, PIEZO1, PLAUR, PLBD2, PLD3, PML, PREP, PTPRZ1, RASGRF2, RGMA, RHBDL3, RNF17, S100A2, SCN5A, SERPINE1, SH2B3, SKIL, SLC9C2, SLFN5, SP100, SP140L, SPHK1, SSC5D, STARD13, SULT1C2, SYNE1, SYT8, TAGLN, TES, TEX15, TG, TGM2, THSD1, TLN2, TMBIM1, TSC22D2, TUFT1, VEPH1, VWA5B1, WDFY4, WDR72, ZNF273, ZNF469, ZNF714, ZZEF1

Column: mmc5.xlsx-iMN_lmfit_WGSoverlapDEGs_all_v2-Gene_append
Genes (139): ACP3, ACSS1, ACTG2, ADAM12, ADAMTS14, AHNAK2, AKNAD1, ALKBH8, ALPK2, ANKRD52, ATP10A, ATP6V0D2, ATP8B1, BANK1, BCAT1, BTBD17, CALD1, CCDC138, CDH3, CLCA2, CLEC4F, COL11A1, COL4A1, COL4A2, DLC1, DMKN, DNAH11, DNAH12, DNAH2, DRC1, DYNLRB2, ECE2, EDN1, EFCAB13, EFR3A, EGFLAM, ENTPD3, EOGT, FAT2, FBN1, FERRY3, FIBCD1, FMN1, FN1, FOXN4, FSIP2, GDF5, HAPLN3, HHIPL1, IDNK, IER5L, IGFBP7, IGSF10, INPP4B, IRAK2, ITGA11, ITGAV, ITGB3, KDR, KIF19, KIF26B, KIF27, LAMA2, LAMC2, LHX4, LMO7, LOXL1, LPCAT2, LRP2, MAN1A1, MARVELD3, MATN2, MATN3, MCHR1, MFGE8, MINDY1, MMEL1, MRTFA, MXRA5, MYH11, MYH9, MYLK, MYOF, NALCN, NASP, NCEH1, NCF2, NCOA7, NOS1, NOX4, ODAPH, P2RX3, PAMR1, PAQR6, PARP1, PIEZO1, PLAUR, PLBD2, PLD3, PML, PREP, PTPRZ1, RASGRF2, RGMA, RHBDL3, RNF17, S100A2, SCN5A, SERPINE1, SH2B3, SKIL, SLC9C2, SLFN5, SP100, SP140L, SPHK1, SSC5D, STARD13, SULT1C2, SYNE1, SYT8, TAGLN, TES, TEX15, TG, TGM2, THSD1, TLN2, TMBIM1, TSC22D2, TUSC1, VEPH1, VWA5B1, WDFY4, WDR72, ZNF273, ZNF469, ZNF714, ZZEF1

Column: mmc3.xlsx-e_UpstreamRegulatorsIPA-Â_2000-2018_QIAGEN_All_rights_reserved
Caption: Of these common proteins, downregulated proteins (13) did not yield any GO enrichment terms (**Table S10**)  Table S10. Summary of proteomics, see Table S7 and corresponding tabs
Genes (27): CCNK, CUL4B, EGFR, ERBB2, ERG, FBN1, GNA12, HSF1, KDM5A, KDM5B, LIN28A, MED1, MITF, MYC, NUPR1, PFDN2, PFDN6, RABL6, RUNX2, SMAD4, SPDEF, SPP1, TGFB1, TP53, TP63, TRIB3, VBP1

Column: mmc3.xlsx-f_IPA_mRNAsplicing-Unnamed_1
Caption: Of these common proteins, downregulated proteins (13) did not yield any GO enrichment terms (**Table S10**)  Table S10. Summary of proteomics, see Table S7 and corresponding tabs
Genes (44): C1QBP, CDC5L, DDX17, DDX39B, DDX5, DHX38, FMR1, HCFC1, HNRNPA2B1, HNRNPC, HNRNPH3, HNRNPL, HNRNPM, MAGOH, METTL14, PHF5A, PIN1, PRPF19, RBM25, RBM5, RBM8A, RBMX, RNPS1, SART3, SF3A1, SF3B1, SFPQ, SNRNP200, SNRNP70, SNRPC, SNRPD1, SNRPD2, SRPK2, SRSF1, SRSF10, SRSF2, SRSF4, SRSF6, SRSF7, SRSF9, TCERG1, THRAP3, TRA2B, U2AF2

Column: mmc3.xlsx-g_IPA_RNAsplicing-Unnamed_1
Caption: Of these common proteins, downregulated proteins (13) did not yield any GO enrichment terms (**Table S10**)  Table S10. Summary of proteomics, see Table S7 and corresponding tabs
Genes (49): AHNAK, AKAP17A, ATXN3, BCAS2, C1QBP, CCAR2, CDC5L, DDX5, DHX38, EFTUD2, FMR1, HCFC1, HNRNPC, HNRNPH1, HNRNPL, HNRNPM, KHSRP, LSM1, LSM4, NCBP1, PIN1, PRP4K, PRPF19, RBM25, RBM5, RNPS1, SART3, SF3A1, SF3A3, SF3B1, SF3B2, SF3B3, SF3B4, SNRNP200, SNRNP70, SNRPD1, SNRPD3, SRPK2, SRSF11, SRSF6, SRSF7, SRSF9, SYNCRIP, TARDBP, TCERG1, THRAP3, TRA2B, U2AF2, ZNF326
